Source: Rummagene, which extracts columns of genes from supplementary tables. Genes are given as human symbols even where the study used another organism, and not in the table's order.

Genes (11): GOT2, ALDH1A3, ADH5, ALDH3A1, ADH1C, ADH4, COMT, ALDH3B1, ADH1B, MAOA, ADH1A
Column: icae115.nxml-Table_3-Gene_Name

Genes (7): TAT, HPD, GSTZ1, HGD, DBH, PNMT, TPO
Column: icae115.nxml-Table_4-Gene_name

Paper: PMC11579526
